Gene lists read by software from the paper's tables and supplementary files (Rummagene). Names were converted to human gene symbols, whatever the organism studied; row order is not kept.

Genes (60): SLC16A3, C22orf23, WIPI1, ZEB1, DTX3, PDHA1, TST, CDK6, GNB1L, CBX1, MAP2K4, DR1, HOXC13, RUMY2, PIF1, TUBB8, YWHAG, NRP1, ZEB2, SMARCD3, TSPAN12, SLC30A1, DPY19L1, SERPINE1, HS6ST2, ITGB3, MAP3K3, FAM220A, EMC9, SLC35D1, ACOT7, TRMT112, SNRPB2, LOXL3, EVI5L, SLC39A10, WHAMM, UBASH3B, SRM, PEX12, UPRT, ACTA1, ARPC5, GEM, LBR, KIDINS220, DKK1, PPP3CC, PDGFA, PPT2, PORCN, DCTN3, HINT3, PDXP, HMOX1, KCTD20, NUP43, LRRC8B, TMEM158, ATOH8
Column: supp_039677.113_SuppTable1.xlsx-Sheet1-Supplementary_Table_1_Downregulation_of_70_miR-200a_targets_as_revealed_by_RNA-seq
Caption: Supplemental Material

Paper: PMC3884671
